Paper: PMC13387423
Gene lists read by software from the paper's tables and supplementary files (Rummagene). Names were converted to human gene symbols, whatever the organism studied; row order is not kept.

Column: NIHMS2190752-supplement-5.xlsx-G12C_Sotorasib-Unnamed_5
Genes (356): AARSD1 ACAT1 ACTG1 ACTL6A ADK AIFM1 ALDH7A1 ANKHD1 ANKRD26 ANKRD36 AQR ARHGAP5 ARL6IP5 ATP5F1A ATP5F1B ATP6V1A ATP6V1F B2M BAZ1B BCL11A BCL2L2-PABPN1 BDP1 BEX4 BIRC6 BOLA3 BROX BUD31 BZW2 CA2 CAAP1 CACYBP CALR CALU CAPRIN1 CAPS2 CAPZA2 CBX1 CBX5 CCDC134 CCDC136 CCDC191 CCNL2 CCNT1 CCT3 CCT6A CD302 CD47 CDC27 CDKAL1 CDV3 CENPE CETN2 CHD1 CHD2 CHD9 CHMP4B CHRM3 CISD2 CITED2 CKLF-CMTM1 CLTA CNN3 COCH COPS2 COPZ1 COX4I1 COX6C CR2 CRIPT CSNK1A1 CSNK1D CTNNB1 CTSV CYRIB DARS1 DDX21 DDX46 DDX5 DDX6 DEK DNAJA1 DRG1 DST DUT DYNC1H1 DYNLL1 ECI2 EEF1A1 EEF1E1 EEF2 EID1 EIF1 EIF2AK2 EIF3D EIF4G2 ELMOD2 EP300 ERGIC3 ETF1 ETNK1 ETS2 EXOSC7 FAM32A FARSB FBXO16 FBXO7 FKBP7 FYRD1 G2E3 GAL3ST1 GALNT1 GJA1 GLO1 GLRX3 GMPS GOLGB1 GPI GPKOW GSTA4 GUCY1B1 H1-0 H1-3 H1-4 H2AC6 HACD3 HDDC2 HELLS HGS HINT1 HLA-A HMGB3 HNRNPAB HNRNPC HNRNPD HNRNPDL HNRNPF HNRNPH3 HSDL2 HSP90AB1 HSPA8 HYPK IARS2 IDH3A IMPDH2 ITGB3BP KDM1A KDM5A KHDRBS1 KIF20B KIF5C KLF3 KMT2E KNSTRN LAP3 LBH LDHA LMBRD2 MACF1 MACROH2A2 MAK16 MAP1B MARK3 MDH1 MDK MED29 MIX23 MLLT10 MRPL21 MRPL30 MRPL33 MRPL52 MRPS14 MRPS23 MRPS27 MRPS31 MRPS35 MT-CYB MT-ND4 MTRR MYNN MYO10 NAP1L4 NDFIP1 NDUFA6 NDUFB4 NDUFB5 NDUFB6 NDUFB9 NDUFS1 NDUFS5 NDUFS6 NELFE NFU1 NIFK NME1 NMU NPM1 NPM3 NSA2 NUDC OAT OCIAD1 OSGEPL1 PA2G4 PAICS PARK7 PARP1 PBDC1 PCDH10 PCLO PDCD4 PDHA1 PDHB PDHX PDIA6 PET117 PFDN5 PFN2 PGK1 PHF6 PJA2 PKM PLSCR1 PMPCB PNISR PNPO POR PPA1 PPA2 PPIE PPME1 PPP1CC PPP1R12A PPP2R2A PPP2R5D PRDX1 PRDX6 PSMA2 PSMB2 PSMD10 PSMD14 PSMD6 PSMG2 PTGES3 PUS7 PXMP2 RAB11A RAB14 RAB2A RABGAP1 RAD23B RARS1 RB1CC1 RBBP6 RBM22 REEP1 RFC3 RFXAP RGS2 RNF39 RPA3 RPF2 RPL11 RPL19 RPL23 RPL26L1 RPL30 RPL31 RPL32 RPL37A RPL4 RPL5 RPLP2 RPN1 RPP38 RPS13 RPS15A RPS17 RPS19 RPS2 RPS24 RPS27L RPS4X RPS6 RRM2B RSL24D1 RYBP RYR2 S100A10 SAP18 SAP30 SARDH SBDS SCO1 SDHAF4 SEC11A SEC13 SEC61G SF3B6 SKA2 SLC25A17 SLIRP SMARCC1 SMN1 SMN2 SNRPA1 SNX6 SOD1 SOX4 SPART SPOUT1 SRSF10 STAU2 STIP1 STXBP3 SUPT3H SVIP TARS1 TCOF1 TES TFCP2 TFDP2 TIMM44 TIMMDC1 TK2 TMED10 TMED2 TOP2A TPT1 TRA2A TRIAP1 TRIM52 TRMT1L U2SURP UBA2 UBA52 UBC UBE2G1 UBE2J2 UBN2 UCHL1 UQCRB VBP1 VIM WDHD1 WDR75 XPNPEP3 XRCC6 YARS1 YTHDF3 YWHAB ZBTB44 ZGRF1 ZNF189 ZNF432 ZNF605
